Paper: PMC9597470 (part 3 of 11)
Gene lists read by software from the paper's tables and supplementary files (Rummagene). Names were converted to human gene symbols, whatever the organism studied; row order is not kept.

Column: Table_4.XLSX-ASD-related_risk-Unnamed_206
Caption: (Voineagu et al., 2011; Werling et al., 2016; Figure 2A, Supplementary Figure 3, and **Supplementary Table 4**)  Click here for additional data file
Genes (6): APBA1, CHST5, CYP27C1, DTNA, HYDIN, USP11

Column: Table_4.XLSX-ASD-related_risk-Unnamed_207
Caption: (Voineagu et al., 2011; Werling et al., 2016; Figure 2A, Supplementary Figure 3, and **Supplementary Table 4**)  Click here for additional data file
Genes (6): ANO6, CIB2, DDX3X, FRMPD4, ICA1, SETX

Column: Table_4.XLSX-ASD-related_risk-Unnamed_208
Caption: (Voineagu et al., 2011; Werling et al., 2016; Figure 2A, Supplementary Figure 3, and **Supplementary Table 4**)  Click here for additional data file
Genes (6): ABCA2, CLASP1, DDX60, GLS2, HDAC1, IL1R2

Column: Table_4.XLSX-ASD-related_risk-Unnamed_209
Caption: (Voineagu et al., 2011; Werling et al., 2016; Figure 2A, Supplementary Figure 3, and **Supplementary Table 4**)  Click here for additional data file
Genes (6): CLN8, DOCK5, GBF1, IL1RAPL1, LRRC49, ZFHX3

Column: Table_4.XLSX-ASD-related_risk-Unnamed_210
Caption: (Voineagu et al., 2011; Werling et al., 2016; Figure 2A, Supplementary Figure 3, and **Supplementary Table 4**)  Click here for additional data file
Genes (6): ARHGAP21, CLSTN2, DSG3, EFNA1, IL1RAPL2, RRP12

Column: Table_4.XLSX-ASD-related_risk-Unnamed_211
Caption: (Voineagu et al., 2011; Werling et al., 2016; Figure 2A, Supplementary Figure 3, and **Supplementary Table 4**)  Click here for additional data file
Genes (6): CLSTN3, ECE1, ILF2, PTH2R, TAF10, ZMIZ1

Column: Table_4.XLSX-ASD-related_risk-Unnamed_212
Caption: (Voineagu et al., 2011; Werling et al., 2016; Figure 2A, Supplementary Figure 3, and **Supplementary Table 4**)  Click here for additional data file
Genes (6): CLTCL1, ECM2, GIT1, INPP1, TPP1, TSPYL2

Column: Table_4.XLSX-ASD-related_risk-Unnamed_213
Caption: (Voineagu et al., 2011; Werling et al., 2016; Figure 2A, Supplementary Figure 3, and **Supplementary Table 4**)  Click here for additional data file
Genes (6): CNGB3, EFCAB5, GNA12, INTS6, MICAL2, RAPGEFL1

Column: Table_4.XLSX-ASD-related_risk-Unnamed_214
Caption: (Voineagu et al., 2011; Werling et al., 2016; Figure 2A, Supplementary Figure 3, and **Supplementary Table 4**)  Click here for additional data file
Genes (6): APOL3, CHRM1, CNR2, EIF2AK2, IRF2BPL, MTMR4

Column: Table_4.XLSX-ASD-related_risk-Unnamed_215
Caption: (Voineagu et al., 2011; Werling et al., 2016; Figure 2A, Supplementary Figure 3, and **Supplementary Table 4**)  Click here for additional data file
Genes (6): COL28A1, ELAVL2, ITGB3, PNMA6A, TIMP1, TRIM37

Column: Table_4.XLSX-ASD-related_risk-Unnamed_216
Caption: (Voineagu et al., 2011; Werling et al., 2016; Figure 2A, Supplementary Figure 3, and **Supplementary Table 4**)  Click here for additional data file
Genes (6): CAMTA2, CPT2, ETFB, JMJD1C, KALRN, RFXANK

Column: Table_4.XLSX-ASD-related_risk-Unnamed_217
Caption: (Voineagu et al., 2011; Werling et al., 2016; Figure 2A, Supplementary Figure 3, and **Supplementary Table 4**)  Click here for additional data file
Genes (6): CRHR2, FAM168B, KAT2B, MED13, MYH9, PNMA6A

Column: Table_4.XLSX-ASD-related_risk-Unnamed_218
Caption: (Voineagu et al., 2011; Werling et al., 2016; Figure 2A, Supplementary Figure 3, and **Supplementary Table 4**)  Click here for additional data file
Genes (6): ABCA1, CSNK1D, HDAC5, KAT6A, NECAB3, ZBED11

Column: Table_4.XLSX-ASD-related_risk-Unnamed_219
Caption: (Voineagu et al., 2011; Werling et al., 2016; Figure 2A, Supplementary Figure 3, and **Supplementary Table 4**)  Click here for additional data file
Genes (6): ALDOC, CSNK1E, FAM8A1, KATNAL2, RHOBTB3, RNF123

Column: Table_4.XLSX-ASD-related_risk-Unnamed_220
Caption: (Voineagu et al., 2011; Werling et al., 2016; Figure 2A, Supplementary Figure 3, and **Supplementary Table 4**)  Click here for additional data file
Genes (6): ADPRHL1, CTNND2, FBXW11, KCNJ10, PHF12, STK3

Column: Table_4.XLSX-ASD-related_risk-Unnamed_221
Caption: (Voineagu et al., 2011; Werling et al., 2016; Figure 2A, Supplementary Figure 3, and **Supplementary Table 4**)  Click here for additional data file
Genes (6): CCNK, CUL3, DNAJC27, FCRL6, KCNMA1, TBC1D9

Column: Table_4.XLSX-ASD-related_risk-Unnamed_222
Caption: (Voineagu et al., 2011; Werling et al., 2016; Figure 2A, Supplementary Figure 3, and **Supplementary Table 4**)  Click here for additional data file
Genes (6): CPE, CUL7, FER1L5, KCNQ2, MLIP, SOX2

Column: Table_4.XLSX-ASD-related_risk-Unnamed_223
Caption: (Voineagu et al., 2011; Werling et al., 2016; Figure 2A, Supplementary Figure 3, and **Supplementary Table 4**)  Click here for additional data file
Genes (6): ADCY1, CLCN3, CUX1, FLG, KCNQ3, SNAP23

Column: Table_4.XLSX-ASD-related_risk-Unnamed_224
Caption: (Voineagu et al., 2011; Werling et al., 2016; Figure 2A, Supplementary Figure 3, and **Supplementary Table 4**)  Click here for additional data file
Genes (6): CX3CR1, FREM3, KCTD13, PIR, SRPRA, TRIM2

Column: Table_4.XLSX-ASD-related_risk-Unnamed_225
Caption: (Voineagu et al., 2011; Werling et al., 2016; Figure 2A, Supplementary Figure 3, and **Supplementary Table 4**)  Click here for additional data file
Genes (6): CPNE3, CYLC2, FHL2, GALNT18, KDM4B, RAPGEF2

Column: Table_4.XLSX-ASD-related_risk-Unnamed_226
Caption: (Voineagu et al., 2011; Werling et al., 2016; Figure 2A, Supplementary Figure 3, and **Supplementary Table 4**)  Click here for additional data file
Genes (6): DAB1, ERLEC1, GOLGA5, KDM5B, PPARGC1A, SP110

Column: Table_4.XLSX-ASD-related_risk-Unnamed_227
Caption: (Voineagu et al., 2011; Werling et al., 2016; Figure 2A, Supplementary Figure 3, and **Supplementary Table 4**)  Click here for additional data file
Genes (6): B3GAT1, DAGLA, GRAMD2A, KDM5C, SLC16A14, ZFP36L1

Column: Table_4.XLSX-ASD-related_risk-Unnamed_228
Caption: (Voineagu et al., 2011; Werling et al., 2016; Figure 2A, Supplementary Figure 3, and **Supplementary Table 4**)  Click here for additional data file
Genes (6): ATG2A, CADPS, DAPK1, HECTD1, ITGB5, KDM6B

Column: Table_4.XLSX-ASD-related_risk-Unnamed_229
Caption: (Voineagu et al., 2011; Werling et al., 2016; Figure 2A, Supplementary Figure 3, and **Supplementary Table 4**)  Click here for additional data file
Genes (6): DAPP1, HAPLN4, HOXD1, KHDRBS2, NRXN2, PLAAT4

Column: Table_4.XLSX-ASD-related_risk-Unnamed_230
Caption: (Voineagu et al., 2011; Werling et al., 2016; Figure 2A, Supplementary Figure 3, and **Supplementary Table 4**)  Click here for additional data file
Genes (6): DCTN5, GFAP, IFI30, KIAA1586, SUGP1, TRIM3

Column: Table_4.XLSX-ASD-related_risk-Unnamed_231
Caption: (Voineagu et al., 2011; Werling et al., 2016; Figure 2A, Supplementary Figure 3, and **Supplementary Table 4**)  Click here for additional data file
Genes (6): ACTR1B, ARHGEF17, BGN, DCUN1D1, IFI44L, NEXMIF

Column: Table_4.XLSX-ASD-related_risk-Unnamed_232
Caption: (Voineagu et al., 2011; Werling et al., 2016; Figure 2A, Supplementary Figure 3, and **Supplementary Table 4**)  Click here for additional data file
Genes (6): DDC, EIF4G2, EMP1, IFNA10, KIRREL3, TRAPPC14

Column: Table_4.XLSX-ASD-related_risk-Unnamed_233
Caption: (Voineagu et al., 2011; Werling et al., 2016; Figure 2A, Supplementary Figure 3, and **Supplementary Table 4**)  Click here for additional data file
Genes (6): APPL2, CDK5, DDX11, HIPK3, IFT88, KMT2A

Column: Table_4.XLSX-ASD-related_risk-Unnamed_234
Caption: (Voineagu et al., 2011; Werling et al., 2016; Figure 2A, Supplementary Figure 3, and **Supplementary Table 4**)  Click here for additional data file
Genes (6): DENR, IL17RA, KCNS2, KMT2C, SLC1A2, TRAF3IP2

Column: Table_4.XLSX-ASD-related_risk-Unnamed_235
Caption: (Voineagu et al., 2011; Werling et al., 2016; Figure 2A, Supplementary Figure 3, and **Supplementary Table 4**)  Click here for additional data file
Genes (6): CACNG2, DGKK, IL3, KMT2E, LY96, MADD

Column: Table_4.XLSX-ASD-related_risk-Unnamed_236
Caption: (Voineagu et al., 2011; Werling et al., 2016; Figure 2A, Supplementary Figure 3, and **Supplementary Table 4**)  Click here for additional data file
Genes (6): ADGRG1, DIP2A, JAKMIP1, KRR1, PCSK1, PITPNM1

Column: Table_4.XLSX-ASD-related_risk-Unnamed_237
Caption: (Voineagu et al., 2011; Werling et al., 2016; Figure 2A, Supplementary Figure 3, and **Supplementary Table 4**)  Click here for additional data file
Genes (6): DIP2C, KIAA0232, LAMA1, NUP98, SEMA4B, SLC38A1

Column: Table_4.XLSX-ASD-related_risk-Unnamed_238
Caption: (Voineagu et al., 2011; Werling et al., 2016; Figure 2A, Supplementary Figure 3, and **Supplementary Table 4**)  Click here for additional data file
Genes (6): CDK5R2, CEP295, DLG1, LAMB1, LYN, PTPN5

Column: Table_4.XLSX-ASD-related_risk-Unnamed_239
Caption: (Voineagu et al., 2011; Werling et al., 2016; Figure 2A, Supplementary Figure 3, and **Supplementary Table 4**)  Click here for additional data file
Genes (6): CAMKK2, DLGAP1, KIR2DL2, LEP, NUAK1, USP3

Column: Table_4.XLSX-ASD-related_risk-Unnamed_240
Caption: (Voineagu et al., 2011; Werling et al., 2016; Figure 2A, Supplementary Figure 3, and **Supplementary Table 4**)  Click here for additional data file
Genes (6): ATP2B3, ATP5F1B, DLGAP2, GATAD2A, KLB, LMX1B

Column: Table_4.XLSX-ASD-related_risk-Unnamed_241
Caption: (Voineagu et al., 2011; Werling et al., 2016; Figure 2A, Supplementary Figure 3, and **Supplementary Table 4**)  Click here for additional data file
Genes (6): CUX2, DLX1, FYN, KLHDC10, LRBA, YARS1

Column: Table_4.XLSX-ASD-related_risk-Unnamed_242
Caption: (Voineagu et al., 2011; Werling et al., 2016; Figure 2A, Supplementary Figure 3, and **Supplementary Table 4**)  Click here for additional data file
Genes (6): CAMKV, CAND1, DLX2, GPT2, KMT2A, LRFN5

Column: Table_4.XLSX-ASD-related_risk-Unnamed_243
Caption: (Voineagu et al., 2011; Werling et al., 2016; Figure 2A, Supplementary Figure 3, and **Supplementary Table 4**)  Click here for additional data file
Genes (6): CHD4, CIB1, DLX6, LARP4B, LRP2, TBC1D25

Column: Table_4.XLSX-ASD-related_risk-Unnamed_244
Caption: (Voineagu et al., 2011; Werling et al., 2016; Figure 2A, Supplementary Figure 3, and **Supplementary Table 4**)  Click here for additional data file
Genes (6): BCCIP, BLTP3B, DMXL2, LRRC1, LRRFIP1, UBL4A

Column: Table_4.XLSX-ASD-related_risk-Unnamed_245
Caption: (Voineagu et al., 2011; Werling et al., 2016; Figure 2A, Supplementary Figure 3, and **Supplementary Table 4**)  Click here for additional data file
Genes (6): CTSH, DNAH10, LTN1, LZTR1, TMEM268, USP5

Column: Table_4.XLSX-ASD-related_risk-Unnamed_246
Caption: (Voineagu et al., 2011; Werling et al., 2016; Figure 2A, Supplementary Figure 3, and **Supplementary Table 4**)  Click here for additional data file
Genes (6): ATN1, C2CD2L, DNAH17, LZTS2, MAP3K14, RUFY3

Column: Table_4.XLSX-ASD-related_risk-Unnamed_247
Caption: (Voineagu et al., 2011; Werling et al., 2016; Figure 2A, Supplementary Figure 3, and **Supplementary Table 4**)  Click here for additional data file
Genes (6): CAPRIN2, DNAH3, EMP3, MACROD2, MEGF6, SASH1

Column: Table_4.XLSX-ASD-related_risk-Unnamed_248
Caption: (Voineagu et al., 2011; Werling et al., 2016; Figure 2A, Supplementary Figure 3, and **Supplementary Table 4**)  Click here for additional data file
Genes (6): CDR2, DNAJC19, MAGEL2, MEMO1, NINJ1, SOBP

Column: Table_4.XLSX-ASD-related_risk-Unnamed_249
Caption: (Voineagu et al., 2011; Werling et al., 2016; Figure 2A, Supplementary Figure 3, and **Supplementary Table 4**)  Click here for additional data file
Genes (6): CUL9, DNER, MAOA, NOMO1, SLC33A2, TRIOBP

Column: Table_4.XLSX-ASD-related_risk-Unnamed_250
Caption: (Voineagu et al., 2011; Werling et al., 2016; Figure 2A, Supplementary Figure 3, and **Supplementary Table 4**)  Click here for additional data file
Genes (6): ABCG4, DNM1L, MAPK3, MLANA, NES, PDE8B

Column: Table_4.XLSX-ASD-related_risk-Unnamed_251
Caption: (Voineagu et al., 2011; Werling et al., 2016; Figure 2A, Supplementary Figure 3, and **Supplementary Table 4**)  Click here for additional data file
Genes (6): DNMT3A, MARK1, MORC3, WASF2, WWC1, ZNF25

Column: Table_4.XLSX-ASD-related_risk-Unnamed_252
Caption: (Voineagu et al., 2011; Werling et al., 2016; Figure 2A, Supplementary Figure 3, and **Supplementary Table 4**)  Click here for additional data file
Genes (6): AK2, DOCK1, HMGXB3, LDB2, MBD1, MOV10

Column: Table_4.XLSX-ASD-related_risk-Unnamed_253
Caption: (Voineagu et al., 2011; Werling et al., 2016; Figure 2A, Supplementary Figure 3, and **Supplementary Table 4**)  Click here for additional data file
Genes (6): DOCK4, MBD3, MUC21, PALLD, RETREG2, UNC5A

Column: Table_4.XLSX-ASD-related_risk-Unnamed_254
Caption: (Voineagu et al., 2011; Werling et al., 2016; Figure 2A, Supplementary Figure 3, and **Supplementary Table 4**)  Click here for additional data file
Genes (6): DOCK8, H2AJ, MBD4, MTMR7, MYH2, PLXNA1

Column: Table_4.XLSX-ASD-related_risk-Unnamed_255
Caption: (Voineagu et al., 2011; Werling et al., 2016; Figure 2A, Supplementary Figure 3, and **Supplementary Table 4**)  Click here for additional data file
Genes (6): ATL1, DPP10, MBD5, NACC1, PRDX1, SCAP

Column: Table_4.XLSX-ASD-related_risk-Unnamed_256
Caption: (Voineagu et al., 2011; Werling et al., 2016; Figure 2A, Supplementary Figure 3, and **Supplementary Table 4**)  Click here for additional data file
Genes (6): DPP4, EIF4G1, HERC1, MCM4, NAPRT, SLC7A2

Column: Table_4.XLSX-ASD-related_risk-Unnamed_257
Caption: (Voineagu et al., 2011; Werling et al., 2016; Figure 2A, Supplementary Figure 3, and **Supplementary Table 4**)  Click here for additional data file
Genes (6): DPYD, MCPH1, MEN1, NDST4, NFKB1, SLC4A3

Column: Table_4.XLSX-ASD-related_risk-Unnamed_258
Caption: (Voineagu et al., 2011; Werling et al., 2016; Figure 2A, Supplementary Figure 3, and **Supplementary Table 4**)  Click here for additional data file
Genes (6): DPYSL2, GRSF1, MDGA2, NEDD9, PIKFYVE, RPL18

Column: Table_4.XLSX-ASD-related_risk-Unnamed_259
Caption: (Voineagu et al., 2011; Werling et al., 2016; Figure 2A, Supplementary Figure 3, and **Supplementary Table 4**)  Click here for additional data file
Genes (6): APC2, ARHGEF11, DECR1, DPYSL3, MECP2, NFE2L3

Column: Table_4.XLSX-ASD-related_risk-Unnamed_260
Caption: (Voineagu et al., 2011; Werling et al., 2016; Figure 2A, Supplementary Figure 3, and **Supplementary Table 4**)  Click here for additional data file
Genes (6): DRD1, LAP3, MED13L, NFKBIL1, OTUB1, SPTBN1

Column: Table_4.XLSX-ASD-related_risk-Unnamed_261
Caption: (Voineagu et al., 2011; Werling et al., 2016; Figure 2A, Supplementary Figure 3, and **Supplementary Table 4**)  Click here for additional data file
Genes (6): DRD2, FGR, HDLBP, MEF2C, MPHOSPH8, NIN

Column: Table_4.XLSX-ASD-related_risk-Unnamed_262
Caption: (Voineagu et al., 2011; Werling et al., 2016; Figure 2A, Supplementary Figure 3, and **Supplementary Table 4**)  Click here for additional data file
Genes (6): CEND1, CHPT1, DSCAM, MET, NINL, STK25

Column: Table_4.XLSX-ASD-related_risk-Unnamed_263
Caption: (Voineagu et al., 2011; Werling et al., 2016; Figure 2A, Supplementary Figure 3, and **Supplementary Table 4**)  Click here for additional data file
Genes (6): BIRC6, DST, MFRP, NMT1, OGDHL, STOX1

Column: Table_4.XLSX-ASD-related_risk-Unnamed_264
Caption: (Voineagu et al., 2011; Werling et al., 2016; Figure 2A, Supplementary Figure 3, and **Supplementary Table 4**)  Click here for additional data file
Genes (6): AAK1, DUSP15, HADHB, MIB1, NUDT17, PPP1R7

Column: Table_4.XLSX-ASD-related_risk-Unnamed_265
Caption: (Voineagu et al., 2011; Werling et al., 2016; Figure 2A, Supplementary Figure 3, and **Supplementary Table 4**)  Click here for additional data file
Genes (6): ALDH1L1, DVL1, MKX, MRTFB, NXPE4, TRAK2

Column: Table_4.XLSX-ASD-related_risk-Unnamed_266
Caption: (Voineagu et al., 2011; Werling et al., 2016; Figure 2A, Supplementary Figure 3, and **Supplementary Table 4**)  Click here for additional data file
Genes (6): DVL3, EPHA4, LRP10, MNT, NPTN, OLFM3

Column: Table_4.XLSX-ASD-related_risk-Unnamed_267
Caption: (Voineagu et al., 2011; Werling et al., 2016; Figure 2A, Supplementary Figure 3, and **Supplementary Table 4**)  Click here for additional data file
Genes (5): CHD5, DYDC1, OR2T10, SLC9A6, ZFP36

Column: Table_4.XLSX-ASD-related_risk-Unnamed_268
Caption: (Voineagu et al., 2011; Werling et al., 2016; Figure 2A, Supplementary Figure 3, and **Supplementary Table 4**)  Click here for additional data file
Genes (6): ASH1L, DYDC2, MSR1, NDRG4, OR4C11, TAGLN2

Column: Table_4.XLSX-ASD-related_risk-Unnamed_269
Caption: (Voineagu et al., 2011; Werling et al., 2016; Figure 2A, Supplementary Figure 3, and **Supplementary Table 4**)  Click here for additional data file
Genes (6): DLGAP3, EFR3A, LRIG1, MTF1, NSF, OR52M1

Column: Table_4.XLSX-ASD-related_risk-Unnamed_270
Caption: (Voineagu et al., 2011; Werling et al., 2016; Figure 2A, Supplementary Figure 3, and **Supplementary Table 4**)  Click here for additional data file
Genes (6): ABCF2, ARHGEF2, EGR2, MTHFR, NTRK2, P2RX5

Column: Table_4.XLSX-ASD-related_risk-Unnamed_271
Caption: (Voineagu et al., 2011; Werling et al., 2016; Figure 2A, Supplementary Figure 3, and **Supplementary Table 4**)  Click here for additional data file
Genes (6): C11orf87, EIF3G, ENTREP1, MEF2D, MTOR, PARD3B

Column: Table_4.XLSX-ASD-related_risk-Unnamed_272
Caption: (Voineagu et al., 2011; Werling et al., 2016; Figure 2A, Supplementary Figure 3, and **Supplementary Table 4**)  Click here for additional data file
Genes (6): AP2M1, DNAJC6, EIF4E, MYH4, PAX5, PPP1R14B

Column: Table_4.XLSX-ASD-related_risk-Unnamed_273
Caption: (Voineagu et al., 2011; Werling et al., 2016; Figure 2A, Supplementary Figure 3, and **Supplementary Table 4**)  Click here for additional data file
Genes (6): EIF4EBP2, EPB41L1, KIF21B, MGST1, MYO16, PCDHA13

Column: Table_4.XLSX-ASD-related_risk-Unnamed_274
Caption: (Voineagu et al., 2011; Werling et al., 2016; Figure 2A, Supplementary Figure 3, and **Supplementary Table 4**)  Click here for additional data file
Genes (6): ELAVL2, KLF15, MAP7D1, MYO9B, PCOLCE, RPRML

Column: Table_4.XLSX-ASD-related_risk-Unnamed_275
Caption: (Voineagu et al., 2011; Werling et al., 2016; Figure 2A, Supplementary Figure 3, and **Supplementary Table 4**)  Click here for additional data file
Genes (6): ELAVL3, MYT1L, PCSK2, RNF26, SIPA1L2, VANGL2

Column: Table_4.XLSX-ASD-related_risk-Unnamed_276
Caption: (Voineagu et al., 2011; Werling et al., 2016; Figure 2A, Supplementary Figure 3, and **Supplementary Table 4**)  Click here for additional data file
Genes (6): AKT3, CD151, EML1, NAA15, PER2, PHKG2

Column: Table_4.XLSX-ASD-related_risk-Unnamed_277
Caption: (Voineagu et al., 2011; Werling et al., 2016; Figure 2A, Supplementary Figure 3, and **Supplementary Table 4**)  Click here for additional data file
Genes (6): EN2, IPO13, NAALADL2, PFKFB2, RHPN2, SNCB

Column: Table_4.XLSX-ASD-related_risk-Unnamed_278
Caption: (Voineagu et al., 2011; Werling et al., 2016; Figure 2A, Supplementary Figure 3, and **Supplementary Table 4**)  Click here for additional data file
Genes (6): CADPS2, EP400, NAV2, PFKL, PRRC2C, SUCLG2

Column: Table_4.XLSX-ASD-related_risk-Unnamed_279
Caption: (Voineagu et al., 2011; Werling et al., 2016; Figure 2A, Supplementary Figure 3, and **Supplementary Table 4**)  Click here for additional data file
Genes (6): ARID1A, EPC2, HLA-A, NBEA, ORC5, PLCD4

Column: Table_4.XLSX-ASD-related_risk-Unnamed_280
Caption: (Voineagu et al., 2011; Werling et al., 2016; Figure 2A, Supplementary Figure 3, and **Supplementary Table 4**)  Click here for additional data file
Genes (6): EPHA6, GNAI2, NCKAP1, PLEKHO1, PRKAG2, SLC8A2

Column: Table_4.XLSX-ASD-related_risk-Unnamed_281
Caption: (Voineagu et al., 2011; Werling et al., 2016; Figure 2A, Supplementary Figure 3, and **Supplementary Table 4**)  Click here for additional data file
Genes (6): ACTL6A, CAMSAP2, EPHB2, NCKAP5, POLRMT, THY1

Column: Table_4.XLSX-ASD-related_risk-Unnamed_282
Caption: (Voineagu et al., 2011; Werling et al., 2016; Figure 2A, Supplementary Figure 3, and **Supplementary Table 4**)  Click here for additional data file
Genes (6): ATP6V1B2, EPHB6, IGFBP7, NSMCE3, PRSS38, SGIP1

Column: Table_4.XLSX-ASD-related_risk-Unnamed_283
Caption: (Voineagu et al., 2011; Werling et al., 2016; Figure 2A, Supplementary Figure 3, and **Supplementary Table 4**)  Click here for additional data file
Genes (6): ACTL6B, EPPK1, FOXO3, NDUFA5, PSD3, SRGN

Column: Table_4.XLSX-ASD-related_risk-Unnamed_284
Caption: (Voineagu et al., 2011; Werling et al., 2016; Figure 2A, Supplementary Figure 3, and **Supplementary Table 4**)  Click here for additional data file
Genes (6): EPS8, IRF2BPL, NEO1, PSMD12, SMAP2, TMT1A

Column: Table_4.XLSX-ASD-related_risk-Unnamed_285
Caption: (Voineagu et al., 2011; Werling et al., 2016; Figure 2A, Supplementary Figure 3, and **Supplementary Table 4**)  Click here for additional data file
Genes (6): ERBB4, GPAM, LIX1, NF1, PTPN13, SYNGR1

Column: Table_4.XLSX-ASD-related_risk-Unnamed_286
Caption: (Voineagu et al., 2011; Werling et al., 2016; Figure 2A, Supplementary Figure 3, and **Supplementary Table 4**)  Click here for additional data file
Genes (6): EMSY, IQSEC3, NFIA, RAB2A, TRO, ZNF423

Column: Table_4.XLSX-ASD-related_risk-Unnamed_287
Caption: (Voineagu et al., 2011; Werling et al., 2016; Figure 2A, Supplementary Figure 3, and **Supplementary Table 4**)  Click here for additional data file
Genes (6): EGR1, ERBIN, GFRA2, NFIX, RAD21L1, RPN2

Column: Table_4.XLSX-ASD-related_risk-Unnamed_288
Caption: (Voineagu et al., 2011; Werling et al., 2016; Figure 2A, Supplementary Figure 3, and **Supplementary Table 4**)  Click here for additional data file
Genes (6): CAMK2G, ERG, NINL, PTK2B, RCBTB1, TMX1

Column: Table_4.XLSX-ASD-related_risk-Unnamed_289
Caption: (Voineagu et al., 2011; Werling et al., 2016; Figure 2A, Supplementary Figure 3, and **Supplementary Table 4**)  Click here for additional data file
Genes (6): ERMN, MAPK8IP1, MERTK, NIPBL, PFKP, REXO1

Column: Table_4.XLSX-ASD-related_risk-Unnamed_290
Caption: (Voineagu et al., 2011; Werling et al., 2016; Figure 2A, Supplementary Figure 3, and **Supplementary Table 4**)  Click here for additional data file
Genes (6): ESRRB, GPI, NLGN1, OAF, RIPPLY1, ZMIZ2

Column: Table_4.XLSX-ASD-related_risk-Unnamed_291
Caption: (Voineagu et al., 2011; Werling et al., 2016; Figure 2A, Supplementary Figure 3, and **Supplementary Table 4**)  Click here for additional data file
Genes (6): CIT, DSE, ETFB, KRT222, NLGN3, RNF146

Column: Table_4.XLSX-ASD-related_risk-Unnamed_292
Caption: (Voineagu et al., 2011; Werling et al., 2016; Figure 2A, Supplementary Figure 3, and **Supplementary Table 4**)  Click here for additional data file
Genes (6): F13A1, MED13L, MPP1, NLGN4X, RNF213, SHMT2

Column: Table_4.XLSX-ASD-related_risk-Unnamed_293
Caption: (Voineagu et al., 2011; Werling et al., 2016; Figure 2A, Supplementary Figure 3, and **Supplementary Table 4**)  Click here for additional data file
Genes (6): ARHGEF6, GABBR2, KCNIP4, LRP1, NLGN4Y, RPAP1

Column: Table_4.XLSX-ASD-related_risk-Unnamed_294
Caption: (Voineagu et al., 2011; Werling et al., 2016; Figure 2A, Supplementary Figure 3, and **Supplementary Table 4**)  Click here for additional data file
Genes (6): GRIN1, NOS2, NPAS2, PLP1, RPS6KA3, SCRG1

Column: Table_4.XLSX-ASD-related_risk-Unnamed_295
Caption: (Voineagu et al., 2011; Werling et al., 2016; Figure 2A, Supplementary Figure 3, and **Supplementary Table 4**)  Click here for additional data file
Genes (6): HCN1, IDH3G, NR2F1, PREX1, RUNDC1, TGM2

Column: Table_4.XLSX-ASD-related_risk-Unnamed_296
Caption: (Voineagu et al., 2011; Werling et al., 2016; Figure 2A, Supplementary Figure 3, and **Supplementary Table 4**)  Click here for additional data file
Genes (6): FBXO8, IQSEC2, NPM2, NR3C2, RUNDC3B, SLC12A5

Column: Table_4.XLSX-ASD-related_risk-Unnamed_297
Caption: (Voineagu et al., 2011; Werling et al., 2016; Figure 2A, Supplementary Figure 3, and **Supplementary Table 4**)  Click here for additional data file
Genes (6): CHD6, DEPP1, KCNMA1, NRCAM, PTPRN, S100G

Column: Table_4.XLSX-ASD-related_risk-Unnamed_298
Caption: (Voineagu et al., 2011; Werling et al., 2016; Figure 2A, Supplementary Figure 3, and **Supplementary Table 4**)  Click here for additional data file
Genes (6): GOT2, IQSEC2, KCNQ2, NRP2, SAT1, SCAMP2

Column: Table_4.XLSX-ASD-related_risk-Unnamed_299
Caption: (Voineagu et al., 2011; Werling et al., 2016; Figure 2A, Supplementary Figure 3, and **Supplementary Table 4**)  Click here for additional data file
Genes (6): ALDH9A1, MACROD2, NRXN1, PTPN3, SCNN1D, USP22

Column: Table_4.XLSX-ASD-related_risk-Unnamed_300
Caption: (Voineagu et al., 2011; Werling et al., 2016; Figure 2A, Supplementary Figure 3, and **Supplementary Table 4**)  Click here for additional data file
Genes (6): CDH5, MED12, NFYC, NRXN2, SCP2, USP9X

Column: Table_4.XLSX-ASD-related_risk-Unnamed_301
Caption: (Voineagu et al., 2011; Werling et al., 2016; Figure 2A, Supplementary Figure 3, and **Supplementary Table 4**)  Click here for additional data file
Genes (6): ENTR1, FBN1, GRM4, NRXN3, SEC61A1, VDAC3

Column: Table_4.XLSX-ASD-related_risk-Unnamed_302
Caption: (Voineagu et al., 2011; Werling et al., 2016; Figure 2A, Supplementary Figure 3, and **Supplementary Table 4**)  Click here for additional data file
Genes (6): ABTB1, ATXN1, FRMPD4, NSD1, PON2, SH2B1

Column: Table_4.XLSX-ASD-related_risk-Unnamed_303
Caption: (Voineagu et al., 2011; Werling et al., 2016; Figure 2A, Supplementary Figure 3, and **Supplementary Table 4**)  Click here for additional data file
Genes (6): CYB5B, ELOVL4, GLRA2, NTNG1, SIK3, SLC25A23

Column: Table_4.XLSX-ASD-related_risk-Unnamed_304
Caption: (Voineagu et al., 2011; Werling et al., 2016; Figure 2A, Supplementary Figure 3, and **Supplementary Table 4**)  Click here for additional data file
Genes (6): CKMT1B, EML2, FXYD5, HSD11B1, NTRK1, SLC25A39

Column: Table_4.XLSX-ASD-related_risk-Unnamed_305
Caption: (Voineagu et al., 2011; Werling et al., 2016; Figure 2A, Supplementary Figure 3, and **Supplementary Table 4**)  Click here for additional data file
Genes (6): HUWE1, MAP3K9, MMP24, NTRK3, PDK4, SLC25A6

Column: Table_4.XLSX-ASD-related_risk-Unnamed_306
Caption: (Voineagu et al., 2011; Werling et al., 2016; Figure 2A, Supplementary Figure 3, and **Supplementary Table 4**)  Click here for additional data file
Genes (6): IL1RAPL1, KDM5C, NPC2, NUAK1, PLPP7, SLC38A3

Column: Table_4.XLSX-ASD-related_risk-Unnamed_307
Caption: (Voineagu et al., 2011; Werling et al., 2016; Figure 2A, Supplementary Figure 3, and **Supplementary Table 4**)  Click here for additional data file
Genes (6): DPP6, IMMP2L, KLC1, NUP133, SLC6A8, TRIP6

Column: Table_4.XLSX-ASD-related_risk-Unnamed_308
Caption: (Voineagu et al., 2011; Werling et al., 2016; Figure 2A, Supplementary Figure 3, and **Supplementary Table 4**)  Click here for additional data file
Genes (6): ITGB3, NQO1, NXPH1, PRSS3, SLC7A7, THRA

Column: Table_4.XLSX-ASD-related_risk-Unnamed_309
Caption: (Voineagu et al., 2011; Werling et al., 2016; Figure 2A, Supplementary Figure 3, and **Supplementary Table 4**)  Click here for additional data file
Genes (6): KCNQ3, NCALD, OCRL, PRR12, SMAP2, TGFBR2

Column: Table_4.XLSX-ASD-related_risk-Unnamed_310
Caption: (Voineagu et al., 2011; Werling et al., 2016; Figure 2A, Supplementary Figure 3, and **Supplementary Table 4**)  Click here for additional data file
Genes (6): CIMAP1D, F8A1, FERMT2, MBD5, PRKCG, SORBS1

Column: Table_4.XLSX-ASD-related_risk-Unnamed_311
Caption: (Voineagu et al., 2011; Werling et al., 2016; Figure 2A, Supplementary Figure 3, and **Supplementary Table 4**)  Click here for additional data file
Genes (6): AHDC1, DCAF12, HK1, NF1, OPHN1, SPATA13

Column: Table_4.XLSX-ASD-related_risk-Unnamed_312
Caption: (Voineagu et al., 2011; Werling et al., 2016; Figure 2A, Supplementary Figure 3, and **Supplementary Table 4**)  Click here for additional data file
Genes (6): AKR1C3, AP2A2, HIVEP3, NIPA1, OR1C1, SPDYC

Column: Table_4.XLSX-ASD-related_risk-Unnamed_313
Caption: (Voineagu et al., 2011; Werling et al., 2016; Figure 2A, Supplementary Figure 3, and **Supplementary Table 4**)  Click here for additional data file
Genes (6): FBXL16, KIAA0232, LRP4, NIPA2, OR2M4, SPINK5
